Gene lists read by software from the paper's tables and supplementary files (Rummagene). Names were converted to human gene symbols, whatever the organism studied; row order is not kept.

Genes (12): NEU1, GLA, ACE2, CSNK2A2, HDAC2, PRSS1, MARK2, ABCC1, RIPK1, POLA1, BRD4, IMPDH2
Column: nihpp-rs39128v1.nxml--Targets_interacting_with_SARS-CoV-2
Caption: of these drugs have been already reported as potential treatments for COVID-19 and/or SARS (**Table 1**)  Literature evidence of drugs that can be repurposed to target SARS-CoV-2-interacting proteinsPSMA2,ACSL3,SCARB1,PLOD2,POLA1,XPO1,COMT,BCL2L2,IKBKB,CHEK2,PPIA,GLA,SIGMAR1,IDEBCL2,GFER,IKBKB,SIRT5,NARS2ATP6V1A,PLOD2,BCL2,GGCX,BCL2L2,IMPDH2PSMA2,DNMT1,SCARB1,PLAT,PLOD2,ATF5,PCSK6,COMT,CHEK2,RTN4,SIGMAR1,HDAC2PSMA2,JUN,SCARB1,ABCC1,PRKAR2B,PCSK6,COMT,CHEK2,F2RL1,BRD2JUN,DNMT1,PRKACA,ABCC1,COMT,F2RL1,TBK1DNMT1,SCARB1,HDAC2,PRKAR2B,XPO1,COMT,PPIA,IDE,NARS2MARK2NEU1HDAC2ACE2IMPDH2PRSS1CSNK2A2NDUFAF2,NDUFAF1,NDUFB9BRD4POLA1GLAABCC1RIPK1

Genes (11): BCL2L2, BCL2, RBX1, BCL2L1, PSMD8, PSMA2, FKBP1A, BRD4, POLA1, JUN, HDAC2
Column: SupplementaryDataset3.xlsx-Supplementary3_Covid19_receptor-Unnamed_1
Caption: pathway alteration makes the cell lines less resistant to drug treatment. Figure 5a (see **Supplementary Dataset 3**)  Supplementary Dataset 3. Data related to Figure 5a. Drug and pathway relations, where upregulation (or downregulation) of the pathway is associated with reduced resistance to the drugs in GDSC cell lines

Genes (44): ACE2, ATP1B1, GGCX, TLR7, GFER, BCL2, JUN, BRD4, PLAT, COMT, DNMT1, PCSK6, PPIA, ATF5, CHEK2, GLA, ACSL3, MARK3, NDUFA10, MARK2, TBK1, SIRT5, BRD2, PRKAR2B, POLA1, RTN4, PRKACA, PDE4A, HDAC2, ABCC1, SCARB1, VKORC1, SIGMAR1, IKBKB, IMPDH2, TLR9, PSMA2, ATP6V1A, NARS2, F2RL1, PLOD2, XPO1, IDE, BCL2L2
Column: SupplementaryDataset1.xlsx-covid_drugs_supplementary1-Supplementary_Dataset_1_The_list_of_potential_drugs_targeting_SARS-CoV-2_or_SARS-CoV-1_interacting_proteins
Caption: (76 drugs) along with the drugs in clinical trial for COVID-19 treatment (Figure 4a, **Supplementary Dataset 1**)  Supplementary Dataset 1. Data related to Figure 4a. The list of potential drugs targeting SARS-CoV-2 or SARS-CoV-1 interacting proteins

Paper: PMC7362896
